Paper: PMC10696611
Gene lists read by software from the paper's tables and supplementary files (Rummagene). Names were converted to human gene symbols, whatever the organism studied; row order is not kept.

Column: v319.xml-Table_1-ME
Genes (10): BMP2, CXCL1, FGF2, NRG1, OMD, PDGFB, SPP1, TGFB1, VTN, WNT3A
